Paper: PMC4661471
Gene lists read by software from the paper's tables and supplementary files (Rummagene). Names were converted to human gene symbols, whatever the organism studied; row order is not kept.

Column: srep17328-s4.xlsx-Overallist_of_Candidate_genes-Gene
Caption: Supplementary Information
Genes (1184): ZFP41 PREPL GALNT9 CCDC177 YJEFN3 ENOSF1 SAMD11 SLITRK5 PWWP2B RGL4 D2HGDH TFAP2E PBX3 LHX4 EVA1B KCNK3 CCDC57 PRCP NCOR2 TDRD6 ACAP3 THG1L LHX6 SLC47A2 WDR88 RIN2 TOP1MT GMPR IRX2 RASGEF1C ABHD16B HDGFL1 IRS2 TMEM126B OPCML SRCIN1 PGBD5 SHANK2 CHD5 GAS6 C14orf180 SMOC2 PRR23E LRRC4 CASKIN1 CIBAR2 SLC49A3 UBLCP1 SLX1B OBSCN SNX16 KCNQ2 SPEG GADD45GIP1 ACVR2A WRNIP1 LYPD6 RPL38 TLE1 PLAGL1 TPO FRG1 TNRC6C CERS1 PDGFA KCNV1 ATP10A FAAP20 PDXDC1 LRFN4 CBFA2T3 GUCY1B1 ANKRD65 FAM43A ZNF696 ABAT ABR XYLT1 SLC7A5 GALNT8 WT1 DNMT3A GPSM1 MSX2 CNN2 TCF20 TMEM185B CRYBB1 DIO3 ZIC4 EPB41L3 CEP76 GRM4 EEF1A2 CA5A DAGLA OR4M2 EGFR DLX2 KLHDC7B HHIPL1 FRG2B FAM120B PTCH1 CHL1 BIRC7 VWF CYP2E1 KCNT1 GPNMB GNAO1 MAN1C1 ADGRB1 ERICH1 ZBTB46 YBX3 LRRTM4 SHANK1 MCPH1 SPATC1L BRD3 RIPPLY3 ACTL10 STIL FOXD3 CRISPLD2 PHF21B PRKCQ PFKFB3 CYP2W1 ARHGAP23 PPM1J PXDC1 AGXT CDC37 MYT1L EML3 CCDC166 TMEM266 ZNF273 PIGQ JAKMIP3 DOCK5 PRR14 ADCY2 NR2F2 RGPD8 UQCC4 CRIP2 SUN1 FIBCD1 IL4I1 OR4C12 PTCHD3 CELF2 ADAMTSL2 ONECUT3 OCA2 NLRP1 POLR1G GNAT1 ZNF519 DUSP22 SFTA2 DSCAM PCDH8 RTL1 DOK2 TPM1 ZC3H18 PENK OR1F1 HLA-DPB1 KCNC4 ACOX3 LRRC75A MYH9 MAFK PRSS57 APOD NKPD1 EXOC3L2 PLCD3 MAD1L1 DHX30 TPSD1 SUSD1 SPRED2 ABLIM2 TLE3 SHISA7 PLPP2 ANKFY1 ARMC3 CERK ALG10B PRDM4 UNC13D PDE9A LAMA1 ARL5C MLLT1 TSPAN31 KLF2 NDUFS6 KDM7A C1QTNF9B IRF5 DMPK MRPL36 CMYA5 CARMIL2 SDK1 C8orf82 TRPM4 DPPA3 RBFOX1 MICB CDH23 SRRM4 FGD4 RUFY4 PTPRN2 STMN3 CHIC2 ZNF573 PANX2 PLXNB2 BRSK2 E2F3 MRPL23 NXPE4 ADAMTS8 CLVS1 LTBP3 TWF1 DFFB KDM4B FBRSL1 COX19 ATP9B SNRPN LHPP LDLRAD4 CEP55 CFAP46 FRG2 ZFAND2A TLE2 KLHL30 IRX4 RNF32 PSMG3 TRIM27 RAB17 SCLT1 SMYD4 LHX5 GPR146 TAF4 HACD2 ANO1 TRAPPC12 SPINDOC DPEP1 CSRP1 MYO15B PTGDR2 INHBB CASZ1 ZNF837 CHST15 SORCS1 UBASH3B MGMT SELENOP GJB6 FOXF2 FOXK1 HIC1 ZNF236 GAB4 WNT7A ZNF750 DNAH17 NOP14 FCGR3A CBX8 ZFP37 CDH8 ZDBF2 TFAP2A NFKBIE GRIK5 PITRM1 TPRG1L KRABD3 DLK1 RNF111 EGFLAM DACT2 LHX8 COL6A2 MYH14 GPRC5B PRDM8 GOLGA6L1 PABPC3 SHH MAP1LC3C MCF2L NOXA1 ZSWIM9 GSE1 KCNG2 EVI5L TACC3 LRATD2 ZNF786 TRIM71 ZNF679 TMEM106C GMDS GNS DMBX1 ZNF516 IGSF9B FAM20C MAPK8IP2 ZNF875 ST14 CXXC1 KIF26B GPR75 ADRA2C ZNF347 ZNF469 GLI2 PNPLA6 TECR SPRN KLHDC7A TRAPPC9 PTGR3 EEF2KMT SPATA31A6 TBX1 CCDC88C SYTL1 UBE2I MAGI1 EFCAB13 PROB1 WDR27 SNCB KIAA0408 RPN1 GPR78 KCNQ1 PROC PLEC TAFA5 TENM4 EID3 NDUFS8 RYR1 SLC16A6 CCDC102A NDRG4 ZFYVE28 ZBTB35 ANKRD30B TDRD3 ADCY3 HPCAL1 MCUR1 NUDT1 RABGEF1 PERM1 PRKAR1B POMC GALNTL5 CACNA1H JPH4 CTU2 CHD7 ZC3H12D MICALL2 UNCX EPCAM PARP4 TTC7B WIZ M6PR TBX3 PCSK6 HS3ST3B1 ADGRL4 AMZ1 ARHGEF10 RBM11 RABL6 LMX1B SKA3 DIP2C NR5A2 SEC14L1 KCNA7 PPP1R3B FGF12 REXO1 NSUN7 FIP1L1 ZNF727 ZDHHC14 TUBA3D PTPN2 FOXJ1 LMTK3 SLC8A3 WNT5B KCNN4 NPEPL1 NFATC2 ROR2 FASTKD3 TMEM190 RUSC2 FBXO41 CALCA PRKCZ ZNF778 NR4A2 HCN2 CNTN4 ESPN SCHIP1 ZNF497 PRMT6 HES2 HNRNPA1 EGR3 RB1 NAPRT RTEL1 CPNE7 SFRP2 GFI1 C6orf120 SGSH UNC5B ANKRD18A TCF25 DLGAP4 CHST1 GPC1 CD82 TREM1 ATP5MJ MAPK11 INAVA MCC PARD6G DTL MYL5 FCN1 DGKZ ACTG1 CDH22 CHN2 TENM2 SPSB1 LAPTM5 DCP1B ETV3 LRPAP1 HNRNPF ERCC6L2 BCL11B FLYWCH1 DPP6 CRY1 TMEM98 AJM1 ZIM2 RPTOR CTSB OLIG1 GNAS ZBED4 KCNK15 FLRT1 PEX10 HES1 FAM228A ATP11B IMP4 ZNF716 SLC35B3 IER5L IRX1 ZNF595 RFLNB KAZN TAF7 BGLAP ZNF467 ARL4D SLC6A19 MPPED1 RBBP9 YJU2B TMEM121 TACSTD2 C1orf159 ACTL8 RSPH1 PLCB1 ACSF3 POFUT2 GPR132 FGF19 DIDO1 SACK1H DDIAS FBN3 SEH1L ENDOD1 VAV2 ID2 RIN3 NISCH NT5C1B STK32C NOCT STAP1 TSHZ1 TLE4 NFATC1 AJAP1 TRPM2 ZSCAN1 ESYT2 ADARB2 VIPR2 MAST3 DLG1 GAS7 PDIA6 PPIAL4C CCDC77 VWA1 SCUBE1 SERPINB5 METRN CHCHD2 RAB11FIP3 CDC34 CBARP COL5A1 P2RX2 BMS1 FBXL16 SGO1 CEP43 ADAMTS14 PTMA STK3 FOXD4 RBFOX3 RTN4RL1 PPP1R26 IRF4 CCNYL1 SCARF2 WIPI2 CFAP410 GCNT7 SRRM3 KLF11 STK11 NKD2 NEURL1B SLC6A3 RPL21 ADAMTS7 HK2 BPNT2 SDHAF1 ARFGEF2 TTLL10 CTBP2 PLEKHG4B CPXM2 CDH10 PODXL PTPDC1 CFAP126 PALM TBC1D22A SLC6A18 ANKLE2 SARDH SOX1 FOXC1 SYT10 CELSR1 IRX5 MYORG CFAP77 RGMA GJA3 ADAMTSL5 SLCO4A1 GAL3ST1 AADAT PIAS1 BNIP3 IDUA DDX51 TPMT HMX1 ZFAT GABRA5 NKX1-1 S100P CACNG8 CFAP74 SORCS2 APC2 BASP1 BARHL2 KMT2C UBE3C NBPF11 CSNK1G2 CCDC174 EBF4 JPH2 MAP3K9 IQSEC3 FN3K ADGRA1 KCNS1 KRTAP12-1 TAPT1 SLC2A9 KIAA0930 MADCAM1 RNPC3 SALL4 ADGRD1 PSAPL1 DSCAML1 NDUFC2 VSTM2A APOH CNPY1 CDH4 FZD5 MAN2B2 SH3TC1 DISP3 LRRC37B UBE2V2 NSD1 STX1B BAIAP2 NFE2L3 INSIG2 CRB2 AKIRIN1 PXDNL GRTP1 NFIA SPATA2 NPIPB3 ANK1 SRP14 HOXA11 ZNF492 ZNF479 GHITM AGTR1 PPP2R2C CCT8L2 OLFM1 IFITM5 MXD3 CTIF MEX3B MECR CMPK2 GNA11 MRGPRF CCBE1 NRBP2 ASB13 NKX6-2 NOTCH1 KLF14 SFSWAP FAM171A2 INPP5E HOXB3 CKS2 NSMCE3 GPER1 DLL3 NOL4L DTNB GRPEL1 AMH RPS6KA2 CAPN15 PRRT1 TNK2 RXRA PLCH2 RAI1 EPPK1 CFD ZNF267 SH3BP2 PTX4 HOOK2 JPH3 NTNG2 SGCG CRAT ARSA TSNARE1 PARVB CSMD1 INF2 ELMO3 ZNF25 TUBA3E XRCC2 RASGEF1A SHC2 TMEM132C IRF2BP2 B4GALNT4 MEIOC EXOSC3 CLDN23 SPRY2 PRRT3 PCGF3 ZNF541 PIK3R5 WDR38 DENND3 CDKN3 GNG13 ARHGEF4 HS6ST1 GP9 FBXL14 TJP3 OR52K2 ZNF32 POLRMT LDB3 TESC RUNX3 GTF2IRD1 FAM78A CEP72 DCBLD1 SH2B2 GRB10 COL27A1 NUP50 ALCAM HJURP SIK1 TMPRSS9 C1QTNF8 ADAMTS2 MCTP2 TRIM41 CRTC1 COL9A2 ZNF98 RAB36 CPLX1 FGFR1 SMUG1 RAN BDH1 ZNF570 CDH9 MRC2 TTLL8 GABRB3 KBTBD8 CDCA7L PIAS4 MELTF PRPF6 LSR NOM1 HAAO PSD4 LRP8 IRF2BPL KRTAP5-7 GATA5 USP14 FAM53A RANBP9 TAS1R1 MNX1 ABCA7 KCNA3 FAT1 ASB7 PLEKHH3 CLCN7 BAHCC1 CRACDL TMTC4 FZD10 CACNA1A DUSP8 PHYHIP RAD51B CHRNA4 TMEM192 KLF4 SHQ1 GRIN2D ECHDC3 LRATD1 PCBP3 NKAIN4 LCORL INTS1 CNTN3 FRMD1 MTCL1 LPCAT1 SLC19A1 ZNF232 EPHB2 NDUFA10 ADGRA2 LIN9 DYNLT2 LSAMP INPP5A PTBP1 MVB12B LRIT1 CIMAP1D KNDC1 FTCD ANAPC2 FLT4 SULF2 ZNF787 PDE10A KDELR3 GPR27 NXN TSN MCHR1 CEBPD RET MEPCE CYP26C1 TPTE MEAK7 SALL3 TSPAN9 PAM ZNF707 UBE2QL1 AFDN SPG7 ERGIC1 GNG7 PRDM16 PCDHGA11 PARP11 ZFPM1 SPTSSB MYADM EP300 ANKRD33 ERF SOX8 INSM2 SLC26A1 CIMIP2A MXRA8 TBC1D14 DLL1 NFIC COL23A1 PAX2 SORBS2 FRMD4B CCDC17 NXNL2 TWIST2 RADIL KCNH2 WWC2 OCIAD2 RRBP1 PCDH10 DTX1 AIRE PTGDS TLX2 SCAND3 ZCCHC14 NUDT12 AHRR RFPL2 MED31 COBL MYO15A EIF3A KCNJ12 TECPR2 FZD7 TRIML2 WAPL SH3PXD2A LIAT1 APBA2 GABRD POTEC ZAR1 GDF7 ZMIZ1 MTHFSD LMTK1 PLPP7 TMPRSS2 MKI67 NEURL1 PLIN4 NEK6 ASIC1 PKP3 DHX37 RUSF1 EGR2 IGFBP7 ROPN1B PCDH20 SP6 RPS24 ZNF385A SMIM24 SOX14 PANK1 SHE RBAK VPS53 PPP1R3D CCND1 NTMT1 LTB4R2 MLC1 FOXN1 ACBD5 ADAMTS16 TNIP2 SLC12A7 STX2 DCDC2C PPP2R2A BIN1 ITPKA UTP11 LAPTM4B KLF16 LMF1 ANKRD30BL MEST LRRK1 LRFN1 PGGHG PPP2R2D CALHM3 ZNF862 FRG2C CDH12 TMEM18 GSDMD PDE6B AGRN KLHL22 TNXB LYPD4 TERT HSF5 GGN FGFR3 MIER2 DZIP1 PIP5K1C RREB1 MUC4 JSRP1 PAQR9 GTPBP4 HES4 SNTG2 VENTX TUBA3C DLGAP1 OPN4 CACNA2D4 CCDC158 HOXA5 RABL2A SSTR5 CTTNBP2 TACC2 PLD5 CHLSN SSTR2 ZNF423 RCOR2 PRR33 GLRX3 GTF3C5 ZNF331 ANO7 OTUD7A AXIN1 FER ALKAL2 BRD1 IFITM3 LINGO3 SPATA3 CDH15 FRMD4A MYO16 NDUFB8 C1QTNF5 MBP KIF26A POU5F1 HPDL EBF3 TOR4A UGGT2 ZNF565 ETS2 PSMC4 GPRIN2 GRIN3B FZD8 HDAC4 SLC6A11 MORN1 CYFIP1 VSTM2B BHLHE23 E2F8 CNOT12 HTRA1 DNAAF5 MROH6 MDFI KCNIP3 C19orf73 COL18A1 PANK4 GADD45B GPR20 EHBP1L1 MYMK KCNA1 ASPSCR1 KLHL23 HDAC11 PYGB TEX19 AUTS2 GPIHBP1 LAMA4 NPBWR2 DYNC2I1 NPAS3 RNF170 ADAMTS15 CDX1 SLC29A4 RBMXL2 SIX2 SLC45A4 PAX8 B3GAT1 PROSER2 CEP170B LIN28B CHRNA7 KCNAB2 ASAH2B MYO10 TBC1D16 PROKR2 PCDH9 NSUN2 GOT2 GRM7 GLIS2 USP7 NOTO SLC9A3 BCL7A NECTIN1 SDK2 SLC43A2 DLGAP2 PPDPFL C2orf81 MMP21 BAGE4 CROCC UBAC1 TMEM255B TOP1 C17orf107 RASA3 TEAD4 CELF4 TCF3 TLE6 SPTLC1 RIMBP2 GRAMD4 TPPP SBNO2 RPS21 DPF1 ICA1 VSX2 COL6A1 SEMA5B PFKP MMEL1 SOWAHC TP73 AGAP3 ZNF714 MDGA1 ARID1B GBX2 LRRC4B CTDP1 HSPB6 ZNF578 SPACA7 PRRX2 SYT15 TTLL12 JUN ENDOV ZNF184 ST8SIA6 ACTRT2 MARCKS SEMA4D COL4A2 APOB RPH3AL F12 ZNF296 ZSWIM4 PTGS2 CARD11 KBTBD11 GLB1L2

Column: srep17328-s4.xlsx-Promoter-Gene
Caption: Supplementary Information
Genes (29): EXOC3L2 ATP5MJ TPM1 INHBB UQCC4 NSD1 SMIM24 ACTG1 ZFP37 DHX32 PPP1R26 PRCP SDHAF1 CCDC177 NKD2 TPMT ENOSF1 GRIN3B NKX1-1 IRX5 KLHDC7B LHX8 FZD8 CMYA5 FAM228A PLPP2 MED31 ADAMTS15 TTLL8

Column: srep17328-s4.xlsx-Gene_body_variablegene-Gene
Caption: Supplementary Information
Genes (530): BAIAP2 PRKCZ SNTG2 JPH2 KCNQ2 CTBP2 AMH NAPRT SUSD1 CHL1 PRKAR1B TLE6 PLEC MXD3 ECHDC3 C1QTNF5 ARHGEF4 INF2 TCF3 TNK2 CACNA1H TDRD6 C17orf107 ZDHHC14 TAF4 LRP8 LDB3 KLHDC7A PPP2R2C MYL5 RASGEF1C NOL4L INHBB TTC7B RABL6 COL27A1 SEMA5B RASGEF1A CEP72 NT5C1B CASKIN1 KLF2 CELSR1 NOTCH1 ADAMTS2 TPPP SLITRK5 PDE9A SH3PXD2A PALM MPPED1 FZD5 SBNO2 HOXB3 MAD1L1 UBE2I RAI1 SH3BP2 MIER2 ZNF714 COL6A1 FBXO41 NEURL1 SLC9A3 OBSCN DNMT3A WDR88 FIP1L1 CTIF BAHCC1 STX1B CCDC102A GMDS PCGF3 RBAK DLL3 GNS TBC1D16 BRD3 ARHGAP23 DSCAM FOXD4 BRD1 ASAH2B RFPL2 GDF7 CHLSN GRIN2D NXN HSF5 SLC2A9 HCN2 KLF4 EPHB2 MCF2L LRRTM4 PARD6G AXIN1 DIP2C MMP21 PCBP3 GABRB3 VIPR2 PARP11 MYO15B NEURL1B EEF1A2 MAPK11 OLFM1 GNA11 NTNG2 NFATC2 CYP2E1 RIMBP2 RB1 PLIN4 OTUD7A STMN3 FGF12 TBC1D22A VWA1 ADRA2C TMEM190 CCDC57 EPPK1 ELMO3 FRMD4B FBRSL1 TOP1MT TBX3 PLAGL1 HSPB6 BRSK2 IL4I1 SDK1 ADGRA1 RAB11FIP3 LRRK1 DYNC2I1 TOR4A TLX2 C8orf82 LRFN1 COL9A2 SCHIP1 PANX2 CDH23 HNRNPF DMPK ANAPC2 EPB41L3 MDFI ROR2 RPS6KA2 CHRNA7 CCDC158 TECPR2 KIAA0930 MYO16 FAM53A PYGB CAPN15 GFI1 PLEKHH3 ADAMTS14 PRDM8 CACNG8 TMPRSS9 UBE3C GLI2 PAX2 KIF26A ZNF385A VWF ACTL10 MYT1L SLC43A2 INPP5A HOOK2 SH2B2 ASPSCR1 JPH3 ADARB2 GUCY1B1 KLHL23 RRBP1 NFATC1 BNIP3 SHANK1 PDXDC1 SHANK2 JAKMIP3 MAPK8IP2 MROH6 MRPL23 TLE2 PGBD5 FOXJ1 C1QTNF8 B4GALNT4 PTCHD3 VAV2 PLPP7 SUN1 CACNA2D4 REXO1 NPAS3 PARVB CRTC1 ABR GRB10 SLC6A18 HOXA5 GABRA5 CPLX1 TMEM132C FAAP20 LDLRAD4 NDUFC2 UGGT2 EFCAB13 TMEM266 DNAH17 HK2 NXNL2 ZNF469 EVI5L ZNF423 LRFN4 ZC3H12D DUSP22 CSNK1G2 RNF111 APBA2 SMOC2 PRDM16 PTGDS SLC6A3 SPATC1L CBFA2T3 ABLIM2 NPEPL1 TERT SLC12A7 ANKLE2 CERS1 ACSF3 GNAT1 ADCY3 MEPCE DLGAP1 GALNT8 PFKFB3 KCNS1 F12 LTBP3 LINGO3 SH3TC1 UQCC4 AJM1 SORCS2 PCSK6 RPH3AL FBN3 TNXB DPP6 PTGDR2 RIN3 KAZN ZNF787 SCARF2 FRMD4A AMZ1 EPCAM MGMT GALNT9 MXRA8 KCNG2 SDK2 PTPRN2 RAD51B KNDC1 LTB4R2 NDUFA10 GLIS2 TBC1D14 FLT4 FTCD ZSWIM4 RBFOX3 AGRN MORN1 DGKZ MRGPRF NLRP1 FBXL16 GNAS RTN4RL1 DSCAML1 ZNF595 VPS53 EIF3A KCNIP3 TRIM71 ZNF541 KCNA3 DAGLA GGN ADAMTSL2 KBTBD11 CDH15 CDH4 CACNA1A GPSM1 BCL11B KLHL22 COX19 CCDC17 TP73 COL5A1 CFAP74 ARID1B RASA3 KCNN4 DUSP8 INTS1 KCNT1 OPCML SLC45A4 KCNA1 EGFLAM NFIA PKP3 LSAMP EGFR STK32C EVA1B MUC4 TACC2 MLLT1 PLCH2 TBX1 SCUBE1 HLA-DPB1 ANO1 CFAP46 ANO7 CPXM2 LHPP TEAD4 SLC19A1 NKAIN4 CCDC166 IGSF9B RTEL1 WDR27 HHIPL1 DTNB NISCH PSD4 PTGR3 TENM4 PIP5K1C GAS6 NDRG4 RYR1 SACK1H ANK1 TCF25 ADGRA2 POMC NCOR2 CYFIP1 PCDHGA11 CELF2 GAS7 ZNF497 LAPTM4B CBARP PNPLA6 MYORG LHX6 PLXNB2 KIF26B AUTS2 DCBLD1 COL18A1 ESPN HIC1 CRACDL TRPM2 SPEG ZFYVE28 ZMIZ1 ZSWIM9 CHST1 AGAP3 RGMA RPTOR ZNF707 LMTK3 PIGQ GRIK5 MCC ABCA7 AHRR LPCAT1 CDH22 PANK4 TTLL12 LMTK1 ERICH1 FAM171A2 MICB ANKRD65 RBFOX1 CSMD1 DLG1 C2orf81 PTCH1 TFAP2E KDM4B SHC2 RADIL MYH14 NFIC COL23A1 MAGI1 PDE6B ERF YJEFN3 MBP RBMXL2 KCNQ1 FAM20C CLCN7 UNC5B DPF1 GRM4 ACAP3 CHD7 FLYWCH1 CHD5 PROB1 CHRNA4 CASZ1 GLB1L2 EBF4 IDUA LRRC4B ITPKA TLE1 HTRA1 PWWP2B PAX8 MMEL1 GPC1 KCNH2 DHX32 SP6 CELF4 TECR ANKRD30BL ABAT CNN2 EXOSC3 CEP170B GRAMD4 D2HGDH SALL4 TRPM4 ZBTB46 PBX3 INPP5E IRS2 GNG7 FCGR3A HACD2 MELTF DNAAF5 SRRM4 TSNARE1 TSPAN9 CCDC88C PERM1 ZNF347 ADGRD1 SPRN TRAPPC9 KCNK15 RAB36 DLGAP4 ZNF331 OCA2 SPSB1 SYTL1 LSR ARHGEF10 PXDNL ARL5C KCNA7 DIDO1 LMF1 KLHL30 UNC13D PRRX2 PRRT3 DLGAP2 EML3 DTX1 ZFPM1 HDAC4 SLC7A5 PRRT1 CTSB SARDH EHBP1L1 MNX1 ZSCAN1 ZNF578 CFD MYO15A TPO CARMIL2 NDUFB8 CRIP2 DFFB MEST PFKP CROCC

Column: srep17328-s4.xlsx-Enhancer_variablegenes-Gene
Caption: Supplementary Information
Genes (9): SYT10 RPS21 ETV3 GSE1 LPCAT1 IFITM3 GTF3C5 IL4I1 PPP1R26

Column: srep17328-s4.xlsx-Insulator-Gene
Caption: Supplementary Information
Genes (12): PRR33 ANAPC2 ESYT2 KCNK15 F12 SP6 RIN3 ZBTB46 GNAS TP73 PRRX2 MAPK11
